Paper: PMC6798183
Source: Rummagene, which extracts columns of genes from supplementary tables. Genes are given as human symbols even where the study used another organism, and not in the table's order.

Column: Table_3.XLSX-Primer_for_qRT-PCR-Name
Caption: The relative expression of mRNA was normalized to β-actin expression. Primers are listed in **Supplementary Table S3**  Primers use in this study  Click here for additional data file
Genes (7): IL13, IL15, IL17A, IL17F, IL6, RIGI, TLR4

Column: Table_2.xls-A549_common_gene-Upstream_Regulator
Caption: enriched in 293 T cells, demonstrating a potential function of IL17A during virus replication (**Supplementary Table S2**)  Upstream regulator analysis of common DEGs from A549 and 293T cells infected with CA04 or PR8 virus  Click here for additional data file
Genes (784): A4GALT, ABCA4, ABCD2, ACER1, ACKR1, ACKR2, ACOD1, ACOX1, ACSL5, ADAM15, ADAM8, ADAMTS12, ADCYAP1, ADORA2A, AHR, AIMP1, AIPL1, AIRE, AKT1, ALX1, AMH, ANG, ANGPTL4, ANKRD17, APOE, APP, AQP1, ARF6, ARHGAP21, ARID3B, ARL16, ARL5B, ARNT2, ARRB1, ASAH1, ASCC1, ASCL2, ATF1, ATF2, ATF5, ATG5, ATG7, ATP1B3, ATP8A2, AZGP1, B3GNT2, BAK1, BAX, BCL10, BCL2L1, BCL2L11, BCL3, BCOR, BECN1, BHLHA15, BIN1, BRCA1, BSCL2, BTK, BTNL2, C1QA, C3, C5, CACTIN, CAMP, CAPN3, CARD9, CASP1, CASP7, CASP8, CBR1, CBX5, CBX7, CC2D1A, CCK, CCKAR, CCL2, CCL22, CCL3L3, CCN2, CCN5, CCR1, CCR2, CCR5, CD14, CD200R1, CD244, CD274, CD28, CD38, CD40, CD40LG, CD5L, CDC6, CDC73, CDH1, CDK9, CDKN2A, CEBPA, CELA2A, CFH, CFTR, CGAS, CHRM2, CHRM4, CHRNA5, CHUK, CLDN3, CLDN4, CLDN7, CLEC11A, CLEC4C, CLEC7A, CLIC4, CLTRN, CMTM8, CNOT7, CNR1, CNTF, CNTN1, COLEC12, CREBBP, CRKL, CRP, CSF1, CSF2, CSF3, CSNK2A1, CTDNEP1, CTF1, CTLA4, CTNNB1, CUX1, CUX2, CX3CR1, CXCL10, CXCL12, CXCL2, CXCL3, CXCL9, CXCR4, CYBB, CYP11B1, DAB2IP, DDX17, DDX3X, DDX4, DDX41, DDX5, DEPTOR, DHX15, DHX58, DHX9, DICER1, DLK1, DNAJB4, DNASE2, DNM2, DNMT3B, DOCK8, DPH5, DUSP5, DUSP9, DYSF, EBF1, EBI3, ECM1, EDN3, EEF1A1, EEF1D, EFEMP1, EFNA1, EFNA2, EFNA3, EFNA4, EFNA5, EGF, EGFR, EGR2, EHF, EIF2AK2, EIF4B, EIF4EBP1, EIF4EBP2, ELANE, EMD, EP300, ERBB2, ERBB3, ERBB4, ERN1, ERO1A, ESR1, ESR2, ESRP2, ETS1, EYA4, EZH1, EZH2, F11R, F2, F2RL3, FABP5, FADD, FAM3B, FANCC, FAS, FASLG, FBXO25, FBXO42, FCER1G, FCGR2A, FCGR2B, FDCSP, FGF16, FGF19, FGF2, FGF22, FGF8, FGFR3, FKBP4, FLOT2, FOLR1, FOXJ2, FOXL2, FOXO3, FXYD5, FZD9, GAB1, GADD45A, GALNS, GALNT6, GAPDH, GAS6, GATA2, GATA3, GATA6, GFI1, GFRA2, GLI1, GLI2, GLIPR2, GLIS2, GMNN, GNA15, GNLY, GPR34, GPRC6A, GPX1, GRHL2, GSK3B, GZMB, H1-3, HDAC1, HDAC2, HDAC3, HDAC8, HERC5, HGF, HGS, HLX, HMGN1, HMOX1, HNF1B, HNF4A, HNRNPA2B1, HNRNPAB, HNRNPL, HOXD10, HRAS, HSD11B1, HSD17B14, HSP90B1, HTATIP2, ICAM1, ID1, IDH2, IDO1, IFI16, IFI30, IFIH1, IFIT1, IFNA10, IFNA14, IFNA16, IFNA17, IFNA2, IFNA21, IFNA4, IFNA5, IFNA6, IFNA7, IFNA8, IFNAR1, IFNAR2, IFNB1, IFNE, IFNG, IFNGR1, IFNGR2, IFNK, IFNL1, IFNL2, IFNL3, IFNL4, IFNLR1, IFNW1, IGBP1, IGF1, IGF2BP3, IKBKB, IKBKE, IKBKG, IKZF3, IL10, IL10RA, IL12A, IL12B, IL12RB1, IL13, IL15, IL17A, IL17D, IL17F, IL17RA, IL18, IL1A, IL1B, IL1R1, IL1RN, IL2, IL21, IL22, IL27, IL3, IL32, IL36A, IL36B, IL36G, IL4, IL5, IL6, IL6R, IL6ST, IL7, ING4, INSIG1, IQGAP2, IQSEC1, IRAK1, IRAK2, IRAK3, IRAK4, IRF1, IRF2, IRF3, IRF4, IRF5, IRF6, IRF7, IRF8, IRF9, ISG15, ISX, ITGB4, JAK1, JAK2, JUN, KCNQ1, KDM2B, KDM6B, KHDRBS2, KIF1B, KIRREL1, KLF2, KLF4, KLF8, KLK5, KLK6, KPNA1, KRAS, KRT17, LAMA5, LASP1, LBP, LCN2, LCOR, LDLR, LGR4, LIF, LMNA, LOX, LOXL3, LRP1, LRRFIP1, LYN, MACROH2A1, MAD2L2, MAFB, MAGI2, MAOB, MAP2K3, MAP2K6, MAP3K7, MAP3K8, MAPK1, MAPK9, MAPKAP1, MAPKAPK2, MARK2, MAT1A, MAVS, MBD2, MCOLN2, MED6, MERTK, MET, MEX3C, MFN1, MIA, MID2, MKI67, MKNK1, MKNK2, MLST8, MME, MMP10, MMP9, MOG, MOGAT1, MOV10, MRAP, MRC1, MRGPRX1, MSC, MSR1, MTOR, MVP, MYBPC3, MYC, MYD88, NAMPT, NBEAL2, NCF1, NCOA2, NDRG1, NEK6, NEK7, NEO1, NEUROG1, NFATC2, NFE2L2, NFKB1, NFKB2, NFKBIA, NFKBIB, NHERF1, NKAP, NKRF, NKX2-3, NLRC5, NLRP10, NLRP12, NLRP3, NLRX1, NOD1, NOD2, NODAL, NOS1, NOS2, NOTCH1, NPC1, NPC2, NPHS2, NPLOC4, NR0B2, NR2F1, NR3C1, NR3C2, NR5A2, NRAS, NRP2, NSD2, NTRK2, OAS1, OGA, ONECUT1, OPTN, ORMDL3, OSM, OTUB2, P2RX7, PADI2, PAEP, PAF1, PALS1, PARP1, PARP9, PCBP2, PDE4B, PDLIM1, PDLIM2, PDX1, PELI1, PELI2, PGF, PGRMC1, PHLPP1, PIAS3, PIAS4, PIK3CA, PIK3R2, PIM1, PIM2, PIN1, PKD1, PLAAT4, PLAU, PLAUR, PLCG2, PLK2, PLK4, PML, PODXL, POLDIP3, POR, POU5F1, PPARG, PPIB, PPIF, PPP2CA, PPP4C, PRDM1, PRKAA2, PRKAG3, PRKCA, PRKCD, PRL, PRMT2, PROCR, PRPF4, PSEN1, PSEN2, PTAFR, PTGER4, PTGES2, PTGS2, PTK2B, PTPN1, PTPN11, PTPN12, PTPN22, PTPN6, PTPRJ, RAB10, RAB7A, RABGEF1, RAC1, RACGAP1, RACK1, RARA, RARB, RARRES2, RBM24, RBP2, RC3H1, RDH8, REL, RELA, RFTN1, RGMB, RGS1, RGS10, RICTOR, RIGI, RIPK1, RIPK2, RNASE1, RNASEH2A, RNASEH2B, RNASEL, RNF122, RNF135, RNF216, RNH1, ROBO1, ROBO3, ROR1, RORC, RPS6KA2, RPS6KB2, RPSA, RRAS2, RSAD2, RTN4, S100A8, S100A9, S1PR2, SAMHD1, SAMSN1, SARM1, SASH1, SATB1, SBDS, SCARA3, SCARA5, SCARB1, SCNN1G, SELPLG, SEMA7A, SENP1, SFTPD, SIKE1, SIRPA, SLAMF7, SLC12A6, SLC15A4, SLC39A6, SLC3A2, SLC9A3, SLPI, SMARCA4, SMARCB1, SMURF1, SMYD5, SNAI2, SNAI3, SNAP91, SOAT1, SOCS1, SOCS3, SOCS6, SOX11, SOX2, SOX3, SP1, SPARC, SPHK2, SPI1, SPIB, SQSTM1, SSRP1, STAT1, STAT2, STAT3, STAT4, STAT5A, STAT5B, STAT6, STEAP4, STING1, STXBP4, SUMO1, SUMO2, SUMO3, SUPT16H, SUZ12, SYK, TAB1, TAF12, TANK, TAP1, TAPBP, TAX1BP1, TBC1D4, TBK1, TBL1X, TBL1XR1, TBPL1, TBX3, TBX5, TBX6, TEAD1, TERT, TGFA, TGFB1, TGFBI, TGFBR2, TGM2, THAP11, TICAM1, TICAM2, TIRAP, TKFC, TLE1, TLR2, TLR3, TLR4, TLR5, TLR6, TLR7, TLR9, TNF, TNFAIP2, TNFAIP3, TNFRSF12A, TNFRSF1A, TNFRSF4, TNFRSF8, TNFSF10, TNFSF11, TNFSF12, TNFSF14, TNIP1, TNK1, TONSL, TP53, TP63, TP73, TRADD, TRAF3, TRAF3IP2, TRAF4, TRAF6, TREM1, TREX1, TRIM13, TRIM21, TRIM24, TRIM25, TRIM32, TRIM36, TRIM37, TRIM38, TRIM42, TRIM47, TRIM5, TRIM50, TRIM58, TRIM60, TRIM61, TRIM63, TRIM65, TRIM66, TRIM67, TRIM8, TRIM9, TRPC6, TRPM3, TRPV4, TSC2, TSHZ3, TUFM, TYK2, UBA7, UBD, UBE2I, UBE2K, UBE2L6, UBE3C, UFD1, UPK3A, USP13, USP18, USP21, USP4, VCAM1, VCAN, VCP, VDR, VEGFA, VIP, VIPR1, WDR77, WNT2B, WNT5A, WNT9B, WT1, WWP1, WWP2, WWTR1, YAP1, ZBP1, ZBTB33, ZC3H14, ZEB1, ZFP36, ZFP64, ZFP91, ZFYVE9, ZNF106, ZNF433, ZNF503, ZXDC

Column: Table_2.xls-293T_common_gene-Upstream_Regulator
Genes (604): A4GALT, AATF, ABCD1, ABCD2, ABCG1, ABL2, ACAN, ACOD1, ACTA2, ACTC1, ADA, ADAM17, ADAM8, ADGRF5, ADH1C, ADIPOQ, ADNP, ADORA2B, ADRA2A, AGTR2, AHR, AHSG, AIPL1, AKAP8, ALB, ANKRD42, AP2A1, AP3B1, APBA3, APOC2, APOH, ARF6, ARFGEF2, ARHGAP21, ARHGEF2, ARID3B, ARID5A, ARL5B, ARRB1, ARRB2, ASCC1, ATF2, ATG7, AXL, AZI2, AZU1, B3GNT2, BATF, BBS12, BCKDK, BCL11B, BCL2L1, BCL2L14, BCL3, BECN1, BGN, BPI, BSCL2, BST2, C1QTNF1, C1QTNF12, C3, C5, C5AR1, CACNA1A, CACTIN, CALCRL, CAMK4, CAPN1, CARD11, CASP10, CASP8, CASQ2, CCDC134, CCDC88B, CCL18, CCL19, CCL22, CCR2, CD160, CD163, CD2, CD209, CD244, CD274, CD276, CD300C, CD300E, CD300LD, CD33, CD34, CD3E, CD40, CD48, CD5, CD7, CD81, CD8A, CD8B, CDH1, CEACAM3, CEBPA, CEBPD, CEBPE, CERS6, CFH, CHD4, CHRNA4, CHUK, CIDEA, CLDN7, CLEC11A, CLEC4D, CLEC4E, CLEC6A, CLEC7A, CLIC4, COCH, CRIPTO, CRLF2, CSF3, CTCF, CTLA4, CTSC, CTSZ, CX3CR1, CXCL10, CXCL12, CXCL16, CXCL2, CXCL5, CXCL6, CYP2E1, DAZAP2, DDIT4, DGKZ, DHCR24, DHCR7, DHX15, DLG1, DLL4, DMTF1, DNAH8, DNASE2, DOK2, DPP4, DRD3, DSG1, DUSP10, EGLN2, EGR1, EGR2, EHF, EIF2AK1, EIF3M, ELANE, ELK1, ELN, EP300, EPC1, EREG, ERRFI1, ETS1, ETS2, ETV4, EZH1, EZR, F13A1, F2, F2RL1, F2RL3, FADD, FANCA, FANCD2, FAU, FBXO42, FCER1A, FCER1G, FGA, FGF1, FGG, FGR, FLII, FLT4, FOXE1, FOXI1, FPR1, FSTL1, FUT7, FYN, FZD5, GAS6, GATA3, GATA4, GCA, GDF5, GHSR, GIPR, GJC1, GMFG, GNAI1, GNAO1, GNLY, GPR18, GPR84, GPX1, GRK2, GRK5, GRK6, GRM3, GRM5, GSK3A, GUCA2B, GUCY2C, GUCY2F, HAMP, HAND2, HAVCR2, HDAC11, HDAC5, HEY2, HGF, HIVEP3, HLA-C, HLA-DRB1, HLA-E, HNF4G, HNRNPA0, HPGDS, HPS1, HRH2, HSP90B1, HSPA8, HSPB1, HTR7, HYOU1, ICOS, ID1, IFIT2, IFNL4, IFT88, IGF1, IGFBP3, IKBKG, IL10, IL10RB, IL12A, IL12B, IL12RB2, IL13, IL13RA2, IL17A, IL17C, IL17RA, IL18BP, IL18R1, IL19, IL1A, IL1B, IL1R1, IL1R2, IL1RAP, IL1RAPL1, IL22, IL22RA2, IL23A, IL23R, IL25, IL26, IL27, IL27RA, IL3, IL33, IL33R, IL4, IL4R, IL6, IL7, IL9, INPPL1, IRF2BP2, IRF3, IRF4, IRF6, IRX4, ITGA11, ITGAE, ITGAL, ITGB7, JAK1, JAK3, JUN, KAT2B, KDR, KITLG, KLF13, KLF2, KLF4, KLF6, KLRB1, KMT5B, KRT10, KRT17, LAIR1, LAMA5, LAT, LAT2, LAX1, LBP, LDLR, LEP, LGALS3BP, LGALS9, LGALS9B, LGMN, LGR4, LILRA3, LILRA4, LILRB1, LITAF, LRIG1, LRRK2, LTB4R2, LTC4S, LTK, LUM, LY6E, LY86, MADD, MAF, MAP3K1, MAP3K14, MAP3K2, MAP3K7, MAPK1, MAPK14, MAPK9, MAPKAPK2, MARCKS, MARCKSL1, MARCO, MARK2, MAVS, MC1R, MC3R, MC4R, MEF2C, MGLL, MIA, MMD, MMP13, MMP9, MOG, MTUS1, MUC2, MYD88, MYDGF, MYOCD, NAAA, NACC1, NANOG, NBR1, NCF1, NCR3, NCR3LG1, NCSTN, NEDD4L, NEDD9, NET1, NFAM1, NFAT5, NFATC1, NFATC2, NFATC3, NFIL3, NFKB1, NFKBIL1, NKX2-3, NLRC3, NLRX1, NOS2, NOS3, NOTCH1, NOTCH2, NPC1, NPR1, NPY5R, NR3C2, NR4A1, NR4A2, NRG1, NRTN, NT5E, NTN1, NUAK1, NUP155, OCLN, OGA, OGG1, OLFM2, OLFM4, OLR1, ORM1, PALLD, PARG, PCSK6, PDCD1, PDE4A, PDIA4, PDYN, PELI2, PFKFB3, PGF, PGK1, PHLPP2, PI3, PIK3CD, PIK3CG, PILRA, PILRB, PIP5K1B, PITX3, PKD2, PKD2L1, PLA2G10, PLA2G2D, PLCB3, PON1, POPDC2, POU5F1, PPP1CC, PPT1, PRDM1, PRKCB, PRKCQ, PRKD1, PRMT2, PRTN3, PSMD4, PTGDR, PTMA, PTPN11, PTPN12, PTPRJ, RAB10, RAB7B, RAC2, RACGAP1, RALBP1, RAN, RAP1A, RASGRF2, RASGRP1, RASGRP4, RCAN1, RET, RETN, RGS10, RGS16, RGS4, RHBDF2, RHO, RHOA, RIC3, RIDA, RIPK3, RIPK4, RNASE2, RNF122, RNF41, RSPO3, RUNX2, RXRB, S100A10, SARM1, SASH3, SAV1, SCARB1, SCARB2, SCGB1A1, SCGB3A2, SELENOK, SELL, SENP6, SERPINA12, SERPINB2, SERPINC1, SERPING1, SFTPD, SGMS1, SGSM1, SH3RF1, SI, SIGLEC1, SIRPA, SLAMF6, SLAMF7, SLC16A3, SLC18A2, SLC40A1, SLC7A11, SMAD3, SMAD4, SMARCA2, SMARCA4, SMPD2, SMTNL1, SMYD5, SNCA, SOX2, SPI1, SPN, SPON2, SPRED1, SQSTM1, ST6GALNAC2, STAB1, STAG2, STARD7, STAT6, STIM1, STK17A, STK38, STX11, TAAR1, TAC4, TAF3, TANK, TBX21, TBX5, TEAD1, TEAD3, TEAD4, TFAP2D, TFCP2L1, TG, TGFA, TGFB1, TGM2, THBD, THRA, TIA1, TICAM2, TIMD4, TIMP4, TJP1, TLR10, TLR4, TLR6, TNC, TNF, TNFRSF10A, TNFRSF14, TNFRSF1A, TNFRSF25, TNFRSF8, TNFRSF9, TNFSF10, TNFSF11, TNFSF14, TNFSF4, TNFSF9, TNIP3, TOLLIP, TPSG1, TRA, TRAF1, TRAF5, TRAFD1, TRAIP, TRB, TRIM27, TRIM63, TSHR, TSPO, TTR, TXLNA, UBA2, UBA7, UBE2J1, ULBP1, ULBP2, UMOD, UNC5B, USP25, VAV1, VEGFB, VGLL4, VTCN1, WIF1, WNT3A, WNT5A, WT1, XCL1, XDH, XPA, YARS1, ZBTB16, ZBTB7B, ZC3HAV1, ZFP36L1, ZFP64, ZMYND10, ZXDC
